Paper: PMC9226379
Gene lists read by software from the paper's tables and supplementary files (Rummagene). Names were converted to human gene symbols, whatever the organism studied; row order is not kept.

Column: Table_5.XLSX-Sheet1-PTGS2
Caption: Predicted targets of SY in treatment of DN  Click here for additional data file
Genes (486): CES2, CDK5R1, EPHA5, FASLG, NR1I2, JAK3, ERBB2, AR, ADORA1, GRIN1, NCSTN, CLK1, TNNC1, ESR1, HDAC4, REN, CDC7, INSR, EPHA7, CCNB2, SLC5A2, HSD3B1, TAAR1, MYLK, TNKS2, BACE1, CDKN1A, CAV1, PDE4B, TYMS, LNPEP, KDR, MT-ND6, TAS2R31, AGTR1, NAAA, CHRM5, CSNK1A1, MAPK8, RXRA, ALOX15, MAPKAPK2, DAO, CA2, PRKCD, RELA, CHRM4, HSP90AA1, TGFB1, HTR2A, F7, PDGFRA, F10, EPHA4, TUBB1, MAP2K7, ALPL, HSD17B2, IL2, IL10, SERPINE1, PPARA, NR3C1, IGFBP5, JUN, MTOR, IL1A, EGLN1, ADAM17, TOP1, IGFBP1, BAX, KCNH2, CCL2, RUNX1T1, PIK3CG, CASP9, PLA2G5, TSPO, HDAC5, MMP9, CCND1, FLT4, GABRA1, DNM1, MAP2K2, GCGR, PDE10A, PDE7A, IGFBP6, DCAF5, TNNI3, SHBG, TYRO3, HDAC3, EGFR, FKBP1A, THBD, HSD11B1, TOP2A, CSF1R, BRAF, PTAFR, PON1, CCNE2, SCN5A, NOX4, SQLE, TNF, CA14, ELK1, PDE4A, EPHA8, PDE4C, ADORA2B, RUNX2, PLAU, CHUK, MPO, APP, PTGS1, HDAC7, ADRA2B, NUF2, RAF1, CD40LG, HSD17B3, E2F1, KCNMA1, PDE5A, PRSS1, IDH1, HSD3B2, HDAC9, DNMT1, PTPN1, NCOA2, ELANE, GJA1, ALK, LRRK2, TBXAS1, EPHB2, MGLL, CHRM3, ACE, MYC, CCNE1, ICAM1, IKBKB, ADRB2, HSPA5, IL4, BACE2, CYP17A1, TK1, CES1, STAT1, ABHD6, DUOX2, MMP8, PDPK1, GRM4, MMP16, HDAC2, DPEP1, PPARG, PDK1, ABCB1, MAPK1, CYP3A4, PRMT1, TYR, KLK1, CHRM1, DIO1, ALOX12, MAOB, P2RX3, HMOX1, ADRB1, CCNA1, PLA2G2A, NQO1, RASSF1, ABCG2, PIM3, CA3, CXCL8, NKX3-1, SLC6A3, MAPK14, AKR1C3, TNNT2, CYP1A1, CASP7, CA12, HSP90AB1, EZR, PCNA, TLR9, ESRRB, MET, SNCA, CA6, CA13, NFE2L2, HSP90B1, IFNG, SULT1E1, CCNB1, VEGFA, PCOLCE, MAPKAPK5, MKNK2, E2F2, MMP26, NCOR1, PDGFRB, MERTK, SOD1, HDAC8, SLC2A4, GABRA5, GSTM1, XDH, CA4, PSEN2, PTGES, GABRA6, PPP3CA, SPP1, AURKA, NOS2, CYP1A2, SRD5A2, F2, MDM2, TYMP, CXCL11, ATP5F1B, EGF, ADRA2C, LTA4H, DUT, DHODH, ADCY2, MTTP, COL3A1, MMP7, CTRB1, ESR2, LDHB, BRD4, PLK4, ADRA2A, CDK2, CCR4, TAOK3, FASN, AXL, SLC6A2, HTR3A, GABRG2, XIAP, VCAM1, PITRM1, FUT7, CHEK2, PLA2G1B, MMP12, PARP1, ACACA, BCL2, PTGER3, GSTP1, NR1I3, FNTA, IGFBP3, SREBF2, TRPV1, CCNB3, CDK5, DRD1, HSD17B1, ALDH2, MAOA, CTSD, ME1, PRKCZ, TRPV3, P2RX7, MELK, HPGDS, CA7, RPS6KB1, HK2, RASGRP3, CXCL2, IGFBP2, GABRB3, OPRD1, NOS3, MMP1, EPHA3, STS, PDE4D, NFKB1, MAP2, JAK1, RPS6KA3, PDE3A, CHRM2, KDM1A, ROCK1, FOS, CA1, FAAH, FLT3, MCL1, EPHB3, CA5A, GRIN2B, ADRA1A, EPHA1, PTPRS, EPHA2, GSK3A, AVPR1A, GPR84, IL1B, S1PR1, EIF2AK3, EPHB1, ALOX5, BIRC5, CA9, NR3C2, CYSLTR2, AKR1C1, HIF1A, PKIA, ADORA3, ADH1C, ODC1, MGAM, MMP15, S1PR3, PIM2, LDHA, PSENEN, ALOX5AP, NFKBIA, AKT1, GSK3B, CMA1, CASP3, GABRA3, HDAC10, ESRRA, PGR, CHRNA2, ACHE, SLPI, PRKCB, MARK1, AKR1B10, SLC22A12, RB1, IRF1, BCL2L1, POLB, POR, APH1A, HDAC1, HDAC6, IKBKE, MAP4K4, CASP8, SCD, SF3B3, PSEN1, MAP2K1, OPRK1, CFTR, HSPB1, RORC, DPP4, CHEK1, IMPDH2, PFKFB3, MMP2, SLC6A4, IGF2, HDAC11, SLC10A2, NCOA1, CDC42BPA, TP53, EP300, BCHE, CYP1B1, FCER2, ROCK2, MMP3, PLAT, APOB, MAP3K14, MMP13, EPHB4, CDK4, STK17B, DYRK1B, ADRA1D, VCP, DRD5, IGFBP4, AHR, LCK, MME, DGAT2, SOAT1, F3, CXCL10, ADH1B, CBR1, GABRA2, DUSP3, HTR2C, CDK1, GRIA2, CETP, MIF, CYP19A1, ADAMTS5, SELE, ADRA1B, PRKCA, KCNA3, GSTM2, COL1A1, ACP3, CTSL, RPS6KA2, RASA1, CLDN4, AKR1C2, TAOK1, BMP1, RET, IL6, ABCC1, ADORA2A, CCNA2, TBK1, OPRM1, PLEC, KLK2, CA5B, PSMD3, ERBB3, HSF1, PPARD, TERT, JAK2, SMARCA2, CXCR2, CHRNA7, NCOR2, WNT3A, AHSA1, EIF6, NCF1, PIK3CA, FNTB, CTSK, PLAA, ERN1, ABL1, NPEPPS, APH1B, GRM5, CTSB, WEE1, HAS2, COMT

Column: Table_6.XLSX-Sheet1-F2
Caption: GOBP enrichment analysis pathway information of 271 targets for SY in treatment of DN  Click here for additional data file
Genes (270): IL2, ABL1, TNF, IGFBP5, MDM2, PRKCA, COL3A1, FASN, CDKN1A, CYP3A4, PTPN1, EGFR, TBXAS1, GJA1, NOS3, RET, PPARD, ADORA2B, HMOX1, CXCL10, DUOX2, ADH1B, CASP7, MMP1, TNNI3, DRD1, SELE, NR3C1, SLPI, ESR2, CXCL11, IL1A, HSD3B2, CES1, CDK5, ADORA2A, PRMT1, ALOX12, HSD3B1, S1PR1, BAX, HSD17B1, EGLN1, MME, ADRB1, MTTP, EPHA2, F7, LNPEP, F3, GSK3B, SULT1E1, GSTP1, MAPK8, RPS6KB1, KLK1, IGFBP2, TNNT2, PDE5A, NCOR1, MMP16, ROCK1, CA4, IGFBP1, WEE1, CA2, AR, CYP1A2, ALDH2, RELA, CAV1, APOB, KDR, CMA1, PPARA, BCHE, AKT1, PARP1, DCAF5, ERBB2, MCL1, AXL, TYRO3, SERPINE1, ATP5F1B, NR1I2, NFKB1, PIK3CG, RB1, MMP12, ADRB2, APP, SLC2A4, PLA2G2A, CXCR2, EIF2AK3, CES2, CASP3, INSR, CDK4, SHBG, MAPK14, ADAM17, FLT3, DPP4, BCL2, NCOA2, MYC, CYP1B1, SPP1, SLC5A2, CHRM2, HDAC4, IGFBP4, HDAC9, DRD5, JAK3, SNCA, ESR1, TP53, PRKCB, AHR, MMP9, MAPK1, SMARCA2, CCNE1, CYP19A1, IL6, NQO1, LDHA, PRKCD, ESRRB, ALK, HSP90AA1, PTGS1, MIF, RAF1, PLAU, AKR1B10, PON1, MAP2K1, CTSB, HSP90B1, IFNG, BCL2L1, E2F1, PIK3CA, GRIN1, XIAP, EGF, STAT1, DAO, CYP1A1, CCND1, MGAM, MAP2K2, FASLG, IL1B, VEGFA, NCOR2, ALOX5, MMP3, PRSS1, NCF1, P2RX7, F10, ABCG2, PITRM1, JAK1, PLA2G1B, NFE2L2, CTRB1, MTOR, ALOX5AP, RXRA, ERN1, HDAC6, FCER2, CDK1, CFTR, HIF1A, ELANE, TLR9, PGR, CASP9, TNKS2, FOS, TGFB1, SLC6A4, IL4, ICAM1, HK2, IL10, AGTR1, MERTK, PDGFRB, IGFBP3, PTAFR, BRAF, ACE, SOAT1, ABCB1, MT-ND6, GSTM1, ESRRA, EZR, IDH1, CD40LG, SOD1, ELK1, JAK2, TRPV1, MMP7, CA3, CXCL8, NOS2, HSPA5, DNMT1, ADORA1, PLAT, EP300, DPEP1, COMT, CCNB1, CASP8, PDPK1, PPARG, JUN, ADAMTS5, KCNMA1, IGF2, NCOA1, HTR2A, ODC1, THBD, GSK3A, CETP, AURKA, SLC22A12, XDH, CA9, PRKCZ, NR3C2, PCNA, PTGS2, TBK1, TYMS, NFKBIA, BRD4, NOX4, VCAM1, CDK2, COL1A1, ROCK2, ACHE, MAP3K14, MMP8, CCL2, TYMP, LTA4H, HSPB1, TERT, MPO, SLC6A2, REN, EPHB4, MMP2, PPP3CA, MET, HAS2
